Paper: PMC4411129
Source: Rummagene, which extracts columns of genes from supplementary tables. Genes are given as human symbols even where the study used another organism, and not in the table's order.

Column: pone.0125215.s007.docx-0-Supplemental_Data_Table_7_Significant_Trans_eQTL_s_FDR_0_05_for_rs7776054_detected_in_non-transformed_peripheral_blood_samples_from_5_311_individuals_5
Caption: no genes in cis, as measured in non-transformed peripheral blood samples from 5,311 individuals (**S7 Table**)  Significant Trans eQTL’s (FDR < 0.05) for rs7776054 detected in non-transformed peripheral blood samples from 5,311 individuals.(DOCX)  Click here for additional data file
Genes (24): B4GALT3, TMPRSS9, UBXN6, CA1, PRDX5, ESPN, PIM1, RAP1GAP, TPGS2, DNAJB2, DMTN, XK, PHOSPHO1, ROGDI, TRIM58, PDZK1IP1, FIS1, FBXO7, VWCE, TSPAN13, GUCD1, MT2A, KEL, TRIM10
